Paper: PMC9523082
Gene lists read by software from the paper's tables and supplementary files (Rummagene). Names were converted to human gene symbols, whatever the organism studied; row order is not kept.

Column: fcvm-09-950029.nxml--Unnamed_0
Caption: an internal control. All the primer sequences used in our study are shown in **Table 1**  All the primer sequences in this studyANPBNPIL-1βIL-6IL-17TNF-αINF-γGAPDH
Genes (5): GAPDH, IL17A, IL6, NPPA, NPPB
